Paper: PMC5653784
Source: Rummagene, which extracts columns of genes from supplementary tables. Genes are given as human symbols even where the study used another organism, and not in the table's order.

Column: 41598_2017_13003_MOESM3_ESM.xls-genes_identified_by_TD_based_unsupervised_FE-ALL
Caption: Firstly, I considered candidate drugs (for the full list, see Table **S2**)  Table S2
Genes (20): ANXA1, CA2, CD36, CD48, DPEP1, EPHA7, HNMT, LCN2, MME, MMP9, NID1, NPY, ORM1, PECR, PRF1, PRG2, RAB15, S100A9, TNFAIP6, WT1
